Source: Rummagene, which extracts columns of genes from supplementary tables. Genes are given as human symbols even where the study used another organism, and not in the table's order.

Genes (21): APC AR ARHGEF12 ARID1A ARID1B ARID2 ASH1L ASXL1 ASXL2 ATF7IP ATM ATR ATRX BAP1 BCOR BRCA1 BRCA2 CDH1 CDK12 CDKN1B CHD3
Column: 41598_2024_71422_MOESM1_ESM.pdf-11-ABL2

Genes (21): DDX3X DICER1 DNMT3A EGFR ELN EPHA3 ERBB2 ERBB3 ERCC2 ESR1 ETV5 EZH2 FAT3 FAT4 FBXW7 FGFR2 FOXA1 GATA1 GATA3 GNAS GRIN2A
Column: 41598_2024_71422_MOESM1_ESM.pdf-11-CYLD

Genes (20): JAK2 KAT6B KDM5C KDM6A KMT2C KRAS LRP1B MAP2K4 MAPK1 MDM4 MED12 MEN1 MSH2 MSH3 MSH6 MTOR MYH11 MYH9 MYO5A NCOR1
Column: 41598_2024_71422_MOESM1_ESM.pdf-11-HUWE1

Genes (21): NSD2 NSD3 NUMA1 PHF6 PIK3CA PLAG1 PMS1 PMS2 PTEN PTPN13 RAD21 RAF1 RB1 RHPN2 SALL4 SF3B1 SIRT1 SIRT2 SIRT3 SIRT6 SMAD4
Column: 41598_2024_71422_MOESM1_ESM.pdf-11-NSD1

Genes (56): APC AR ARID1A ARID2 ASH1L ASXL2 ATF7IP ATR ATRX BAP1 BCOR BRCA1 BRCA2 CDK12 CHD3 CHD4 CYLD DICER1 DNMT3A ERBB2 ERCC2 EZH2 GATA3 H3-3A HGF HRAS HUWE1 JAK2 KDM5C KDM6A KRAS MAPK1 MED12 MSH2 MSH3 MSH6 MTOR NF2 NSD1 NSD2 NSD3 PHF6 PIK3CA PMS1 PMS2 PTEN RAD21 RAF1 RB1 SIRT1 SIRT2 SIRT3 SIRT6 SMARCA4 STAT3 TP53
Column: 41598_2024_71422_MOESM2_ESM.xlsx-Sheet1-Gene; 41598_2024_71422_MOESM6_ESM.xlsx-Sheet1-Gene

Genes (36): APC AR ARID1A ASH1L ASXL2 ATR ATRX BCOR BRCA1 BRCA2 CHD3 CHD4 CYLD DICER1 DNMT3A ERBB2 GATA3 HRAS HUWE1 KDM5C KRAS MAPK1 MSH2 MSH6 MTOR NSD1 NSD2 NSD3 PIK3CA PMS2 PTEN RAF1 RB1 SMARCA4 STAT3 TP53
Column: 41598_2024_71422_MOESM3_ESM.xlsx-Sheet1-Gene

Genes (58): ABL2 ARHGEF12 ARID1A ARID1B ASXL1 ATM BRCA1 BRCA2 CDH1 CDKN1B CREBBP CTCF CUX1 DDX3X EGFR ELN ERBB2 ERBB3 ESR1 ETV5 FAT3 FAT4 FBXW7 FGFR2 FOXA1 GATA1 GATA3 GNAS GRIN2A HOXC13 HRAS KAT6B KDM6A KMT2C KRAS LRP1B MAP2K4 MAP3K1 MEN1 MTOR MYH11 MYH9 MYO5A NCOR1 NIN NONO NOTCH2 NUMA1 PIK3CA PLAG1 PTEN PTPN13 RHPN2 SALL4 SF3B1 SMAD4 SPEN TP53
Column: 41598_2024_71422_MOESM4_ESM.xlsx-Sheet1-Gene

Genes (33): ARID1A ASXL1 ATM BRCA1 BRCA2 CDH1 CREBBP DDX3X EGFR EPHA3 ERBB2 ERBB3 FAT4 FBXW7 FGFR2 GATA1 GRIN2A HRAS KDM6A KRAS MAP2K4 MAP3K1 MDM4 MTOR MYH9 NIN NOTCH2 NUMA1 PIK3CA PTEN SALL4 SMAD4 TP53
Column: 41598_2024_71422_MOESM5_ESM.xlsx-Sheet1-Gene; 41598_2024_71422_MOESM8_ESM.xlsx-DriverDetect_vs_Cancer-Gene

Genes (60): ABL2 ARHGEF12 ARID1A ARID1B ASXL1 ATM BRCA1 BRCA2 CDH1 CDKN1B CREBBP CTCF CUX1 DDX3X EGFR ELN EPHA3 ERBB2 ERBB3 ESR1 ETV5 FAT3 FAT4 FBXW7 FGFR2 FOXA1 GATA1 GATA3 GNAS GRIN2A HOXC13 HRAS KAT6B KDM6A KMT2C KRAS LRP1B MAP2K4 MAP3K1 MDM4 MEN1 MTOR MYH11 MYH9 MYO5A NCOR1 NIN NONO NOTCH2 NUMA1 PIK3CA PLAG1 PTEN PTPN13 RHPN2 SALL4 SF3B1 SMAD4 SPEN TP53
Column: 41598_2024_71422_MOESM7_ESM.xlsx-Number-Gene; 41598_2024_71422_MOESM7_ESM.xlsx-Label-Gene

Genes (44): APC AR ARID1A ARID2 ASH1L ASXL2 ATR ATRX BRCA1 BRCA2 CDK12 CHD3 CHD4 CYLD DICER1 DNMT3A ERBB2 ERCC2 GATA3 H3-3A HRAS HUWE1 KDM5C KDM6A KRAS MAPK1 MED12 MSH2 MSH3 MSH6 MTOR NSD1 NSD2 PIK3CA PMS2 PTEN RAD21 RAF1 RB1 SIRT2 SIRT6 SMARCA4 STAT3 TP53
Column: 41598_2024_71422_MOESM8_ESM.xlsx-DriverDetect_vs_Population-Gene

Paper: PMC11442673
